Paper: PMC7001231
Source: Rummagene, which extracts columns of genes from supplementary tables. Genes are given as human symbols even where the study used another organism, and not in the table's order.

Column: 12864_2020_Article_6539.nxml--miRNA
Caption: It is important to note that several miRNAs discussed above, such as apl-miR-**3**  Candidate immune-related miRNAs in the DHAV-3-infected ducklingapl-miR-32-5pDDX3XTLR2TOLLIPTRAF3TBK1IL8apl-miR-125-5pDHX58TIRAPapl-miR-128-3pTLR7CASP10STAT1SOCS1apl-miR-460-5pFasNFKBIAnovel-m0012-3pTRAF2CASP8
Genes (15): CASP10, CASP8, CXCL8, DDX3X, DHX58, NFKBIA, SOCS1, STAT1, TBK1, TIRAP, TLR2, TLR7, TOLLIP, TRAF2, TRAF3
